Paper: PMC13484239
Gene lists read by software from the paper's tables and supplementary files (Rummagene). Names were converted to human gene symbols, whatever the organism studied; row order is not kept.

Column: RA-OLF-D6RA05833G-s002.pdf-7-Unnamed_0; RA-OLF-D6RA05833G-s003.xlsx-Overlapping_genes-Unnamed_5; RA-016-D6RA05833G-s002.pdf-7-Unnamed_0; RA-016-D6RA05833G-s003.xlsx-Overlapping_genes-Unnamed_5
Genes (8): HSP90AA1 STAT3 PIK3CA MAPK1 SRC AKT1 PTPN11 GRB2

Column: RA-OLF-D6RA05833G-s003.xlsx-Compounds_Target-Unnamed_1; RA-016-D6RA05833G-s003.xlsx-Compounds_Target-Unnamed_1
Genes (426): ADRA1B HRH2 SPHK1 NR1I2 RORA SF3B3 F2R LTA4H ADRA1A LYPLA2 MGLL LDLR OPRM1 PPARA HSD11B2 ADORA2A TOP1 CA1 PTGER4 ADRA2A RPS6KB1 HCRTR2 MAPK3 NR1H4 MAPK12 CCR2 PTGDR2 PTPRF ECE1 CDC25C SLC2A1 AKR1B10 TYK2 TSPO NOD2 SCN9A NR1H3 MME PTGER2 MIF S1PR4 GLI1 PDE10A NAMPT DRD2 ADRB3 FLT3 NR3C1 PLA2G1B CCKBR UQCRB CNR1 S1PR5 AR SRD5A1 CYP26B1 ADORA3 ABL1 CTSS NQO2 METAP1 SLC8A1 FABP5 ABCC1 F2RL1 POLA1 SIGMAR1 SIRT2 HSD17B3 ALOX12 PRKCQ SLC6A9 PPARD G6PD UGT2B7 MTNR1A PREP VCAM1 MC5R CPT1A CES2 UGCG S1PR2 QPCT PSEN1 SLC16A1 PLA2G7 GRK2 EPHX2 TYMS CSNK1G2 PRKCH PLEC NPC1L1 SREBF2 CALCRL HSD17B2 FABP2 FASN DUT NR3C2 GSTK1 PTGS1 SLC6A2 ALDH2 PDE7A AKR1C1 CDC25B PRCP PTPN6 LPAR2 CHUK MPEG1 ACACA CDC25A HSP90AA1 ILK ICMT NLRP3 FABP3 JAK1 CFD DGAT1 MC1R HPGDS LIPG HTR2A GRB2 PRKCD TERT GRIN2B JAK3 SYK RARA ADCY1 PGR AVPR1A OPRD1 HDAC8 MAPK14 MET CPT2 CYP11B2 CA2 RXRG FGFR1 NOS2 GBA2 PARP1 ADAM17 PTGFR HDAC6 DAGLA DRD1 RARG KCNH2 KAT2B TNKS GRM2 SHBG NR1H2 PRKCA SLC6A3 PHF8 RORB PIK3CD PTPN11 NPY1R EGFR HDAC3 CHRM1 HRH3 DRD4 HDAC1 CD81 FLT1 LTB4R MAPK8 LYPLA1 IL6 PLA2G2C IGF1R PFKFB3 MMP13 FABP4 MDM4 CTSK KIT FABP1 TBK1 PRSS1 RORC PTGIR KDR IKBKB FDFT1 GRIK1 PLA2G2A NOD1 CXCR3 PDGFRA MAP2K2 BCL2 PTGER3 GABRA5 HTR2C CYP19A1 ROCK1 CYP51A1 FAAH RBP4 CCKAR CCNT1 NR1I3 PDE4D PPARG PLAU AKR1C3 NAAA MAOA CCR5 TACR2 TEK ALOX5 LPAR6 TBXA2R BACE1 EIF2AK3 ESR2 CYP2C19 GLS SLC5A1 AKR1B1 HTR1A ENPP2 PTPN1 IDO1 MTTP BCHE SLC6A4 PTGER1 MTNR1B ADRA1D FFAR4 ASAH1 HIF1A SCD CTSL LIMK1 PIK3CB EIF2AK4 BCL2L1 ITK TOP2A HDAC2 FFAR1 MAPK9 TRPV1 HCK MAP3K7 AKT1 GPR119 STAT3 AURKA DCK CHRM2 GABBR1 ABCB1 LPAR1 PDE4B GCGR PTGES GRIK2 INSR MCHR1 ROCK2 MAPT SMO GPR88 PLG CDC45 PRKCG CETP CDK2 PTGES2 TGFBR1 CYP26A1 GCG CTSB AGTR1 GRM5 HSD11B1 ALOX15 IKBKE KIF11 GLRA1 ABHD6 PLA2G4A PDE4A AURKB PTAFR ESR1 ALK CTSD HCRTR1 CTRC SQLE TAS2R31 S1PR1 NR0B2 PTPRC PORCN LCK F2 EPAS1 CPT1B MAPK1 CA12 SOAT2 SOAT1 MCL1 VDR MTOR HNF4A LPAR4 S1PR3 LIPC CRHR1 BTK HAO1 MMP2 RXRB LIMK2 C5AR1 PRKCE APP LPAR5 ATP12A PTGDR CHEK2 CYP11B1 MAP2K1 RAF1 CA9 CDC7 PIK3CA USP1 CMA1 GLUL PTGS2 CHRNA7 ADORA2B ACHE PIK3CG TRPV4 CNR2 SLC22A6 FYN CASP3 GSK3B GLP1R STS SNCA ADRB2 ACP1 MAPKAPK2 CDK6 THRA KDM5C SGK1 LPAR3 SLC10A2 PTK2 CTSV GPBAR1 ERBB2 HTR2B METAP2 ADRA2B CASR CDK4 GNRHR C3AR1 AKR1C2 TRPM8 TRPA1 PHLPP1 CSNK1D GCK NPY5R KDM2A HRH4 HPGD ACACB SPHK2 THRB MDM2 PDGFRB PLAT CYP17A1 SRC HDAC10 PTPN13 CTSG CES1 MC4R SGPL1 RET PTPN2 ITGAL ALOX5AP EPHX1 GIPR RXRA VCP HMGCR SRD5A2 PARP2 RARB POLB XIAP CACNA2D1 CSF1R F10 SERPINA6 JAK2

Column: RA-OLF-D6RA05833G-s003.xlsx-Overlapping_genes-Common_Gene; RA-016-D6RA05833G-s003.xlsx-Overlapping_genes-Common_Gene
Genes (399): PTK2 MPEG1 MAP2K2 PIK3CA PTPN11 HDAC8 RXRG ACACA F10 PHF8 ROCK2 NR1H2 CNR1 IKBKE RARA EPAS1 ESR2 PIK3CD JAK2 S1PR3 PAM NR1I2 PPARG RARG CSNK1D ABL1 GRIN2B EPHX2 IDO1 CASR FLT3 CSF1R C3AR1 CES2 FASN MAP3K7 AVPR1A HDAC2 ACHE CDK4 PTGIR ENPP2 CCR2 HCRTR2 TOP1 IKBKB NR3C2 CTSG PLG FLT1 RET RARB ASAH1 MAPKAPK2 MGLL ADRA2A POLB PRKCE ADRA1A MCHR1 TYK2 ADORA2B ITGB2 ESR1 TRPV4 NPC1L1 ACACB CPT1B SLC6A2 FABP1 SLC8A1 PARP2 IGF1R TERT ADORA3 KDR PPP2CA CPT1A USP1 MTNR1B CETP CTSS PRKAA2 CFD PRKCB DAGLA NAMPT F2 HMGCR GRK2 CCNA1 JAK3 ADRB3 MAOA SRD5A1 PRKAB1 TRPA1 SGK1 HTR2B CHEK2 BCL2 LCK LPAR3 MDM4 CCKBR MAPK14 CES1 GLRA1 CHRM1 MC1R HSD17B3 AKR1B10 MET GLUL CYP17A1 CTSL CTSD PIK3CB PSEN2 MMP13 PRKCD CTSB HRH2 GLRA2 CDC7 G6PD MDM2 HDAC1 FYN CTSV SLC6A4 KDM5C SCD SLC6A3 ICAM1 GSK3B MAPK3 CYP26A1 PTGS2 UQCRB F2RL1 TACR2 PRSS1 PSENEN THRB PRKCA CHUK LIMK1 PTGES GIPR SELP C5AR1 CYP51A1 NR1I3 SERPINA6 PTPRC MCL1 GABBR1 SREBF2 GABRB2 AKR1C3 SHBG NOD1 LIPG LTA4H NPY5R NR3C1 HPGD AKR1B1 CYP11B2 SIRT2 HTR2C GCG TBK1 AR CYP19A1 JUN DRD2 UBA2 GRM5 PPARD RXRB GRIN1 CDC25A LDLR ALOX5AP HSD11B1 PTGER2 FAAH RORC FFAR1 MME SOAT1 ADAM17 CMA1 TEK GABRG2 MAPK8 PTGER4 DRD4 ADORA2A ADRA2B BACE1 F2R RPS6KB1 ABCB1 LIPC ALOX12 CSNK1G2 GPBAR1 CA9 TRPM8 PARP1 GNRHR ROCK1 GPR88 MIF PORCN QPCT ABCC1 EIF2AK4 PGR MAP2K1 HDAC6 TNKS MAPT RAF1 PTPRF PDE4A GPR55 OPRD1 VDR PREP ALOX15 CYP2C19 CDK6 BCL2L1 HRH3 RBP4 FABP4 MTTP ECE1 ALOX5 SOAT2 THRA RXRA ALK PDE4B TGFBR1 TRPV1 BCHE HPGDS OPRM1 TLR9 CCR5 PTAFR XIAP TBXA2R CACNA2D1 GRIK1 PLEC PTGS1 MTNR1A SMO APP ACP1 PRKAG1 GLP1R MAPK9 ALDH2 HSP90AA1 GCGR SRC SRD5A2 CYP26B1 APH1A SLC10A2 PTGER1 MTOR ICMT PFKFB3 SLC16A1 SCN9A HSD11B2 CD81 PRKCQ CDC45 TOP2A PDGFRA PTGDR2 GCK JAK1 CA2 CHRNA7 METAP2 GRB2 PLA2G2A PSEN1 SLC5A1 AGTR1 KIT GLS IL6 HDAC10 LPAR1 CNR2 APH1B PTGFR PLA2G4A PTGER3 PLA2G7 NCSTN PLAU FDFT1 CDK2 DGAT1 NR1H3 PRCP MMP2 VCAM1 KCNH2 RAMP1 HIF1A PDE10A CHRM2 LIMK2 MC4R STAT3 FGFR1 VCP PRKCH AKT1 CPT2 DRD1 EGFR KAT2B FABP2 PTGDR HRH4 EPHX1 ADCY1 CYP11B1 NLRP3 GABRA5 LTB4R NR0B2 RORA CTSK CALCRL LPAR6 PTPN1 HTR2A PPARA PIK3CG TSPO CASP3 CXCR3 KIF11 HSD17B2 EIF2AK3 NOD2 CRHR1 HNF4A ITGAL FABP5 MAPK1 NOS2 SYK GLI1 MC5R POLA1 GRIK2 HDAC3 GABRA2 PLA2G1B SQLE CCKAR FABP3 PDGFRB AURKB PTPN6 STS SLC2A1 PRKCG PTPN2 SIGMAR1 HTR1A NPY1R S1PR1 SNCA PDE4D SLC6A9 VAV1 PLAT SGPL1 CCNA2 ILK ATP12A NR1H4
